Gene lists read by software from the paper's tables and supplementary files (Rummagene). Names were converted to human gene symbols, whatever the organism studied; row order is not kept.

Genes (5): C2, C3, C4A, C5, C6
Column: 41612_2022_Article_297.nxml--Cluster
Caption: The contributions of different trajectories to mass fluxes of pollutants are shown in Table **2**  Percentage mass flux of each chemical constituent associated with each back trajectory clusterC1C2C3C4C5C6

Paper: PMC9471023
